Paper: PMC11981941
Source: Rummagene, which extracts columns of genes from supplementary tables. Genes are given as human symbols even where the study used another organism, and not in the table's order.

Column: 41586_2025_8588_MOESM1_ESM.pdf-2-GENE
Genes (29): SUPT16H, XPNPEP2, PM20D1, ACY1, RNPEP, LAP3, DNPEP, CNDP1, NPEPPS, LTA4H, METAP1, PA2G4, ENPEP, NPEPL1, QPCT, TRHDE, XPNPEP3, ERAP1, LVRN, PM20D2, PEPD, ERMP1, METAP2, ANPEP, XPNPEP1, METAP1D, ERAP2, LNPEP, RNPEPL1
